Gene lists read by software from the paper's tables and supplementary files (Rummagene). Names were converted to human gene symbols, whatever the organism studied; row order is not kept.

Genes (338): HMGA2, DIO2, CDKN2B, CA4, MLF1, IER5L, NOD1, SCUBE3, ERBB3, PRSS23, PID1, CDH6, PLAG1, EMILIN2, FMOD, CDON, CAMK2N1, CDH3, TMEM139, RASSF9, DEPTOR, LINGO2, CFD, SPINT1, PEG3, MET, ANGPTL1, MMRN1, COL13A1, NRCAM, ADGRA3, LONRF2, PBX4, QPCT, KIT, PWWP3B, LRRK2, MPPED2, BMP8A, PRAG1, ARHGAP24, SLC34A2, DYNLRB2, RAP1GAP, CSGALNACT1, SLC25A33, FZD8, SHC3, MAMDC2, IL17RD, TLE4, IP6K3, IFTAP, HLF, LRATD1, NCAM1, TFF3, EPHB1, GALNT7, LCN2, NRP2, AIF1L, GLT8D2, DIRAS3, CPAP, PPM1L, SPTBN2, LRP4, OTOS, KY, IGF2BP2, P4HA2, FOXP2, ANK2, SLC1A1, COL8A1, RUNX2, LEMD1, TIAM1, DUSP4, EPPK1, EFEMP1, ZFPM2, KLHDC8A, MRO, IPCEF1, TMC6, MXRA8, ENTPD1, ZMAT4, MAFB, STXBP5L, GABBR2, ABCC3, TIMP1, CITED2, KCNIP4, FREM2, LMOD1, ABI3BP, SLC4A4, KLK10, PDE5A, BCL2, PRR15, DCSTAMP, CLMN, SFTPB, TENM1, CCND1, TNFSF15, WFS1, CWH43, THRSP, CYP1B1, ADGRV1, DUSP5, CCDC146, LPL, WDR72, ST6GALNAC5, GPR83, FAXDC2, CITED1, CLDN1, CNTN3, MDH1B, TBC1D4, GPM6A, TNFRSF21, COL8A2, SYTL5, TCF7L1, TCEAL2, EPHA3, ATP2C2, NOX4, COL1A1, KCNQ3, WWOX, DUSP6, SHANK2, PDLIM4, SERPINA1, TPD52L1, TFPI, WASF3, RNF150, TRMT9B, LIPH, KRT19, DPY19L2, CCL21, CORO2A, LRIG1, GATM, AKR1C2, ESRRG, FRMD3, ELMO1, RYR1, DLG2, CTH, PTPRE, PPARGC1A, SPX, VLDLR, TUSC3, CPNE4, SMOC2, SDC4, CCDC85A, TGFBR1, GLDC, PLCH1, MPZL2, HEY2, FLRT2, AHNAK2, RGS16, CDC42EP3, ANKRD37, GSTM3, LPAR5, ALDH1A1, AKR1C1, NHSL2, FHL1, AGR3, DTX4, CTSH, KCNN4, UGT8, MRC2, ITPR1, ID4, SCEL, NFE2L3, IQGAP2, FCGBP, UNC5B, FAM167A, COMP, CFAP43, PLA2G7, TMEM178A, RYR2, TFCP2L1, EPS8, IGFBPL1, CTSC, MACC1, DPT, MT1F, SORBS2, TNIK, TGFA, CFI, OGDHL, CKS2, HBB, TNFRSF11B, RGS8, CHST2, RAB27A, C16orf89, FOXQ1, TMPRSS4, PLXNC1, GHR, PLEKHH1, IRS1, SLITRK5, GOLT1A, IFT70A, ADH1B, SLPI, CLDN10, MAMLD1, LRP2, ACACB, LGALS3, FAM20A, TMEM171, PAK3, GALE, SORD, SLC26A7, ALOX5, WSCD2, ETV5, TYMS, GGCT, AGR2, GDF15, NGEF, S100A11, CLCNKB, NPC2, C19orf33, RXRG, GJB6, CECR2, C1QTNF7, TXNL1, SLC27A6, ANO5, CAVIN2, FAXC, CRABP1, DIRAS2, ABTB3, ADAM22, CUX2, PFKFB2, PLA2R1, TMEM163, COL23A1, CDH16, TMT1B, MMP16, TNS3, BID, AVPR1A, DPP4, DDB2, STK32A, LRP1B, AGPAT4, HRH1, LAMB3, FABP4, IRS4, GJB3, SEL1L3, PKHD1L1, TACSTD2, STARD13, LIFR, PDZK1IP1, CD55, HGD, CST6, TPPP, SERTM1, SELENBP1, TLE1, HBA2, CHI3L1, DGKI, ZCCHC12, PAPSS2, NICOL1, ALDH1A3, FN1, SMAD9, TPO, LAYN, GABRB2, DPP6, AGTR1, BEX1, UBE2QL1, RPS6KA6, PSD3, ARMCX3, MATN2, PKNOX2, AOX1, ELAPOR1, SLC26A4, KCNJ2, RASSF6, KLK7, MT1M, DIO1, PROS1, CXCL12
Column: peerj-09-11813-s007.xlsx-Sheet1-gene
Caption: The intersection of DEGs of the 5 datasets consisting of 347 DEGs  Click here for additional data file

Paper: PMC8344691
